Gene lists read by software from the paper's tables and supplementary files (Rummagene). Names were converted to human gene symbols, whatever the organism studied; row order is not kept.

Genes (1452): TVP23B APOL1 PABPN1 LRIG3 PPP1R8 ARCN1 TYW1 SHROOM3 PABPC1 SMAD7 UGP2 CYC1 PRSS3 ACSL4 TMBIM6 PRDM16 TNFAIP8 PIGO PLXNB1 LSR PRR15 CDH17 ERP29 RAB5C CDK17 TUBB3 M6PR ENDOD1 SP1 MB21D2 BBC3 DNMBP TMEM164 AFAP1 GABARAPL1 PTTG1IP SACK1B SP2 ATF3 RCC1 ARFGAP3 SLC9A2 APPL1 PKDCC CLTB FGFR2 ZDHHC20 SLC48A1 FHIP1B GARRE1 ALG5 EDN1 SQSTM1 KPNB1 IFI6 ALDH2 FIZ1 CLIC4 SMARCE1 MGAT5 SEMA6B EEF1G WARS1 ACSL6 PRKAR1A OAS3 RAB5B ZNF518A RBM47 RSL24D1 FOXQ1 TLCD1 HARS1 CA13 HSD17B4 POLA1 PBRM1 PFKFB2 LGALS1 PNP LTBP3 ZMIZ1 IGFBP6 RNASEH2A EZH2 RPN1 CDKN2B TRPM7 DOCK5 NOL11 GTF3C3 SPAG1 DAB2 GINM1 AKAP1 TANC1 SOAT1 CYB5R1 PHACTR2 CHML KDM7A RGPD2 ELOVL6 C6orf47 TCEA1 SPRING1 ZC3HAV1L COX7A2 NSMF DKK1 PLEK2 CCDC50 CENPF XRCC4 SND1 ARID3B ABITRAM EFNB2 IFIH1 PEDS1 FSBP PIM3 FOSL1 CRIP1 HEXIM1 AGO4 ATP6V0E1 SRCIN1 TRIM47 RPL7 NFE2 UGT8 DLC1 MAP1S LPGAT1 TLCD4 CST1 PLLP RAB8B SLC40A1 CELSR1 SCD UBXN7 MCL1 ISCA1 PKP4 PSIP1 CTDSP1 TTYH3 TACSTD2 ANAPC1 MRPL49 HMGA2 GLUL ALDH3B1 RRBP1 ARL4C OGFRL1 SLC35B4 MMD NEK3 ZNF703 AGAP1 VAMP3 EPHB2 CALM2 ADAMTSL2 ADIPOR2 CD24 RABGGTB ERRFI1 DHCR24 PDXDC1 KMO TNRC6A PDGFRA ZDHHC2 ERAP2 PPP1R3B CDC37 SOCS2 KIF3B GPR137B SLC35H1 NOL4L ATP7B ALAS1 CAPNS1 FAT1 CHMP2B RASL11A RBPJ MMP14 AFF4 NEDD9 ZNF185 DGKD PSMB5 ATP13A1 SSBP3 ATP2C1 TEAD1 FLVCR2 PCCA TRIO SOD1 RAPH1 ANLN FBRS NFE2L2 SYTL2 HSPG2 FRMD8 SLC1A3 HMGN1 SRP14 PUM2 NPLOC4 CLTA CNNM3 ATP6V1D TEX19 CRELD2 DYNLL1 WASF1 SPINT1 STT3B WFS1 L1CAM MGAM2 CALR TSPAN14 CREB3L3 PIM1 BNIP5 RPS3A ST6GALNAC3 UACA PRR15L PIAS1 UBE2H HK2 PLXNA2 LRRC58 SMG9 ATP2C2 NLRC5 PLEKHM2 EIF4EBP2 ARL2BP CALCOCO1 SUSD6 TSPAN3 KDM1B RBM15B SYNJ1 TM7SF3 SLC2A3 HNRNPUL2 HMGB2 ARPP19 RAB11FIP4 FILIP1L PEBP1 STON2 ALDH7A1 C5orf15 VPS9D1 PGCKA1 CDC14A PLEKHH1 NDST1 BIN3 ZNF276 TIMM17B SKIL PAK2 HMGA1 SMAD3 SOX4 GEM GIT1 GPSM2 LBR CUEDC1 HSP90AA1 CTDSP2 NRBP2 HLA-E RUNX1 AMIGO2 HLA-B SQLE MLEC NOG RNF38 MIA3 KDELR3 ECM1 DCAF8 MAGT1 TRPV3 SORD VIPR1 IRS1 PDP2 MPRIP TCF7L2 MAP2K5 IL33 STX2 MAP4K3 ZNF584 TIMP2 ADGRG6 SNX4 FNDC3B SLC39A4 PRKCSH BLTP2 OASL GALC NIT1 FGA HMOX1 TPT1 MICALL1 RAD23A ZNF260 ATAD3B SRSF4 FOXO3 ITGAV GPR137C IFIT3 EEF1A1 MFGE8 TES IER3IP1 PACS1 FKBP3 GORASP1 CAND1 DSC2 MSN NAA15 NEDD4L DYNC1I2 ACTB GSN MCFD2 CTNND1 TNFRSF21 EPHA4 CCN2 TXNIP NFIA BAMBI AJUBA SLAIN1 UNC5CL HMG20A LMAN1 SYS1 RNF181 ZNF462 DENND5A STARD9 DLG3 GOLPH3 FAM3C PALD1 AGPAT1 APOE USP38 GUCD1 NR2F2 RAPGEF2 MPP2 TMX3 BMPR2 POP5 IFIT1 CUL3 KYAT3 MLLT3 PODXL ORMDL2 ATP9A TMED5 GRB10 COL16A1 JAG1 CEBPG RAB5A DNAJC3 FASN CTSB SPATA7 ERO1A PLAAT3 ARFIP1 H3-3B NOP53 SPAG9 KHNYN SEMA3F GBP3 CERS4 MYRF POLR3G LDLR USP6NL PGGHG HMGCS1 AP3S1 UBP1 ITPK1 STK38 C1orf116 CXXC5 HAPLN3 TRAM2 UPF1 EPHX1 CARD11 SDCCAG8 PARD3 TGM2 APAF1 CKS1B ZFPM1 PRSS23 COPE ANXA8L1 CUX1 SLC46A1 TAX1BP1 TMEM230 MLXIPL EMC7 PTGS2 FPR3 TLN2 CSNK2A1 ERGIC3 CDC42BPA CHD3 CAPRIN1 NCKAP1 GUSB NDUFB10 SSX2IP PLEKHH2 EGLN1 TCOF1 EHF TJP3 UBTD1 LENG8 JARID2 CALD1 YWHAQ TM4SF1 ARHGAP29 CITED2 LAMTOR4 PRSS8 PLEKHB2 SEC14L1 PDXK MSMB CNOT11 ELOF1 IRAK1 CTNNA1 RGP1 PLAT VANGL2 NHLRC3 SNAP23 OAZ1 MBNL1 DCAF6 ZFAND5 CRYBG2 LAMB1 PTGFRN JUN DIP2A MYOF ACTG1 CABLES1 DDAH1 ENTPD7 MCM6 HOXB5 SHTN1 CREBL2 LRCH1 RAB13 ID3 TBL2 MAMDC4 HR RAB14 CCN1 ADAM15 TP53I11 GASK1B CBX4 CACNG6 PSMC2 STARD7 SNN SOX12 DMKN GCNT1 STK4 ADI1 QSOX1 GNA12 TNFAIP1 PPP1R15B NOC2L DLG4 DOCK11 NEK9 ZMYM2 PPP2R5A PEX19 DDRGK1 TMEM184A CYP2S1 ECE1 C4BPB SREBF1 CDC23 LIMS1 GMPR2 FURIN SDC1 GRHL3 TRERF1 AMOTL1 ISOC2 POLR2I ELF4 DGKH EPHB6 KIFC3 DPYSL3 FOXC1 GDA MET C1orf21 ERBB3 INIP ALDOA ACSL3 DCTN5 DUT GNG12 FNBP1 TUFT1 MCUR1 CNOT8 TRIM16 PCSK6 NOTCH1 GULP1 IFI27 XYLT1 EME2 KIFC2 HAS3 IFIT2 TBL1X MYBL2 SLC19A2 F11R KAT14 STAT1 GRK5 LRCH3 HIBADH HTT GABPA SEMA5A CDK18 SLC7A5 TJP2 CLUH EMP2 OTUD4 ASNS CFDP1 ZFP36L1 SECTM1 FTL RYK ACAA2 TMEM127 ZNFX1 GLG1 ELL2 CEP55 FADS3 RHOU USP37 ARFGEF3 IL13RA1 EIF4B TAX1BP3 SLC29A1 AKAP5 KIF3A EPHA1 PHF21A HSD3B7 UPF3B SSU72 INAVA ALDH3A1 THRB MAPK1 GPRC5A ADCY7 SLC26A2 MAN1A1 TTC13 SLC27A1 UNC13D LETM1 CEBPA COL17A1 NUSAP1 TBC1D3D CYP2B6 COX7C RPS6KA3 ANP32E CLDN6 VENTX GPRC5C FBXO34 MARCHF3 IL18 LAMB3 FAM162A BTG2 ABL2 KLHL28 ANXA1 HECTD1 TNPO2 LRP1 CASP4 GAS6 PARP10 SERPINB5 SLFN5 RHOA PLAC8 ZNF134 ZNF337 PTPN3 TBC1D12 NADK2 IBSP HK1 ROCK2 CDC42EP4 ZNF614 PGAP6 HNRNPF TNPO1 ZBTB7B SPEN CDCA7L MUCL1 CCNG1 RAPGEF1 CCDC106 SIPA1L3 MZT1 SLC7A6 KIF26B CARNMT1 TLE2 CSNK2A2 IGFBP2 MCM4 SEPTIN8 SHFL REG1A DHRS7 SRSF8 UBL3 TERF1 PRPS1 SEZ6L2 MICAL3 SCOC MYCBP2 FRMD4B CTSC NEDD4 UBE2V1 RBMXL1 CSTF2 PDLIM5 RHOBTB3 CPSF7 DEK MYH14 SYNJ2BP ADAM9 SAP30L ANKFY1 TMBIM1 TRIP10 MYADM RAD21 KLHL5 NME3 SLC2A1 ABCA1 KDM5B MSX2 CD83 LAMA5 PBX1 F5 SESTD1 PNKD TLR6 LIMA1 LARP1 C6orf132 IL32 CLCN2 CIDEC DYNLT3 NOTCH2 FTH1 WWTR1 LSM8 OLFML3 VTN DNAJC22 MYEOV ANKH JPT1 SLC39A9 ABHD4 LTAP1 WDR41 MOB3B FGG STXBP1 AFDN CRTAP MGAT1 ATP8A2 CD276 SLC39A14 MTOR LCLAT1 ATP11B TMTC3 MX2 SEC24B DPEP1 LCOR ACLY CDC42SE2 JAK1 MGST1 SLC26A6 PSAPL1 SRP9 USP53 TUBGCP3 PDK3 L2HGDH MCM3 CREBBP SLC7A1 PPP1R15A IVNS1ABP GSTP1 OSBPL5 PPP2R5E TNS3 CDX2 DNAJC15 ACSS1 ID2 ARHGEF37 PPARG MEX3D KATNAL1 STX3 FCHO2 SERP1 FZD7 B3GNT7 DYRK2 GSK3A DNAAF5 UBB CBX6 PPIP5K2 BMF SERINC5 AARS1 SRXN1 TPM4 AK4 LRRC4B IFITM3 CACNB3 FGB MAZ SPIN4 SAMD1 EBP KRT80 PLEKHA6 POGK DCP1A GSDMB FOXN3 PIK3C2A RPUSD4 KLF6 MMP1 DICER1 RGS16 INF2 ALKBH3 LMNB1 STBD1 DHCR7 ARHGAP23 SLC7A8 RNF141 MUC13 NCOA3 KIAA0040 ITIH4 SRGAP1 LAMP1 ANKRD52 MEIS3 SNTB2 MPZL3 RASGRP3 TMEM229B DAG1 EPB41L1 MECOM FKBP4 SMAP2 TACC2 IGF2BP3 TMEM68 FBL TAGLN2 TOM1L2 MTCL1 NUP50 ROR1 BMP2K NUDT21 ANKRD1 TNIK ICA1 SLC38A7 ACTN1 COA4 APOBEC3C RNASEH2C ISG15 BMP2 KRT17 EVI5 PRMT6 RNF24 YWHAH RALGPS2 LMAN2 NAF1 EGFR ITGA2 MIOS TMEM167A ETS2 TMX2 TRIM26 VPS54 TSC22D1 DDX60 ZFP36L2 LBH PHLDB2 CDK2AP2 SNX30 LY6E TMEM9 IFI44 LYZ PCNP FLG CLOCK TPI1 LRRC75A ARHGAP18 RAB3D NES HACD3 CHPT1 CAMSAP2 LOC102724428 CXCL16 BRD2 TNS2 APRT SERINC2 ARAP1 G3BP2 PDLIM7 KIZ SMARCD1 EIF3L ERVH48-1 CAV1 TBX4 ADPGK JADE3 FBH1 PSAP SLC25A1 ATM TESC ITPRID2 PGD FAM111A HNRNPUL1 UBE2G1 STAU1 RNPEP CTDSPL ZMAT3 HOXB9 EHD1 RIGI HGSNAT APOBEC3B SLC16A1 GAB1 TMEM41B SFN PAIP1 CENPE CDH11 RABAC1 YTHDF2 B2M ID1 FRK OSMR CTDNEP1 PDE12 RERE TIMM44 ZNF467 CDK5RAP3 FRAT2 PLEKHG3 LPIN2 TLCD3A RND3 NRBP1 CDCA2 TRABD2A LRP8 SERPINB1 GRHL1 SLC16A3 COPS6 ACVR2A SACS APOA2 TMEM52B REX1BD S100A16 PLA2G2A DDX18 FLAD1 RAB6A RNF44 SRSF1 GNA13 GCNT3 KLF5 PCBP1 PGK1 DDX39B EFCAB14 LIMK2 KRT20 ZMYND11 SASH1 ALDOC ADD3 RPN2 ARID3A MGME1 WASL PITPNM1 CHMP7 RPL35 CHKA PCSK9 MAP3K1 SF3B2 GDI1 TAGLN TMEM39A NCBP1 ABHD11 MYH9 CYCS TGFBR2 TMC5 ICAM4 IGF1 OVOL2 CYB5R3 PRR9 WSB2 LITAF TENM3 STRAP GPX1 PFDN2 LRRC1 KIAA1549 ARHGEF28 AUTS2 MIF SEL1L3 EMP1 SARM1 RABL2B SULT1C4 LAMC1 TWF1 ADAM10 NDUFAF3 TYMS TMCC1 HSPB1 MAL2 DSTN NUBPL NUCKS1 CABIN1 SH3KBP1 USF3 E4F1 SEMA4C EIF5 SLC12A4 AMOTL2 ABHD6 BCL9 SIPA1L2 CYRIB SORL1 S100A14 MBIP NPTN KAZALD1 ATP1B1 PI4K2B CERK PGM1 TBCD STOM C9orf152 FOSL2 FEZ2 SLC39A10 NBPF10 GSE1 IDH3B ITGA5 BIRC5 UNC13B PHLDA1 CTSA SLC6A6 APP MYO5A RSAD2 CCDC9B PPP1CC CACHD1 DTNB PCSK5 ARL6IP4 BCL2L15 CD47 RNF11 PKD2 PARVA BTF3 ZFHX3 IRF8 P3H4 PRPF3 FUT2 MLPH MRPL33 FRAS1 DYNLL2 PFKFB4 OPA3 TDG TXNDC5 IQANK1 HP1BP3 MID1IP1 CD151 NDUFB9 RAP1B COX6A1 TSPAN8 ARHGEF18 MYL9 OSBPL1A EML2 PPP4R3A OAT HNF4A CYP1A1 ILDR2 SLC12A2 NAA30 CDKN1C PRSS35 SAMD5 IL1RAP ZNF226 CYP51A1 LAPTM4B MRFAP1L1 AGO2 CPNE7 ECI2 CDC16 UCKL1 SLC29A3 COQ4 CDAN1 DUSP18 HDDC3 ITGA6 PIK3R1 HEPH YWHAZ POFUT1 RAB9A TMED10 COPS8 ATP13A3 VIRMA TRIB1 SLC30A1 NOP56 TXNDC11 RDH11 TENT5A SLC22A23 PFKFB3 UBE4B STK24 ZNF503 CKB PARP4 CAMLG CLDN1 SPPL2A MBNL3 DENND4A CDC42SE1 ALG1 ABHD12 EIF2S1 PPP2R1B FAM151A CEACAM6 HAUS1 ELOVL1 TIAM1 LSS ATP11A RENBP CIRBP CEACAM5 DCBLD1 IQGAP2 TNFAIP3 PCLAF SLC7A7 TNC VPS45 NFYA HKDC1 DMBT1 PERP CDS2 ZDHHC3 JCAD KIAA1191 TGFBR1 CYBA N4BP2 SMPD1 SYT7 PEX10 IDH1 B4GALT1 BOLA3 KCTD20 PAQR5 MAPRE2 TRIM14 RASSF3 GJB3 RALGAPB MUC1 AGPS C19orf12 MICAL2 CDCA4 PLXNA3 ARHGAP19 SEC23B NUMB SMC1A SERINC1 HPGD KRT13 PCDH7 FOXP1 STK38L PTPN14 ABCF1 GALNT18 DSN1 GALNT6 RBBP4 PRMT1 PNRC2 PEPD PICALM EPPK1 CAPN2 PKIB ABCD3 HEXB MEST SYNPO ANXA11 GATA6 MRFAP1 SEMA3C NRP2 IFI16 CTCF PTK7 ATP8A1 SLC44A1 PPP1R14B AP4E1 HELZ2 XBP1 SKI INSIG1 TINAGL1 YOD1 PNPT1 IRF9 MAML3 SYNPR RALGPS1 ANP32B UBR3 TPX2 CNP DDX17 GANAB ACSL1 SNX12 CTSE PITX1 REG4 NLRP1 CRIM1 SCEL LLGL1 EPN1 MAPK13 LAMB2 SLIRP CEMIP2 NKD1 MYBBP1A TUBB4B RASAL1 HMG20B PEA15 GSTM4 OAS2 GPC4 SELENON TRIM2 LARP4B SCARB2 SGMS1 NAV2 SKAP2 SMIM15 PHLDA2 EFNA3 CCND1 WWC1 SYNJ2 STK40 RALA DDX46 RTN2 GNG5 CGN TMEM132A CNTNAP1 LARP4 RNF128 CEP170 GABARAP GTF2H3 HOXC5 PLAGL2 CEP350 ANXA2 USP12 UNC79 PTPN21 ALPP ANXA3 JUND MARCHF7 GNAS GAPDH CD46 STMN3 RESF1 AP1S3 MYL6 BST2 CCDC80 CXADR STRADB F2RL1 MTUS1 TAB2 PGM2 PRDM2 MALL TNKS2 RGN SOX2 HCCS G3BP1 SEPTIN2 HES2 BTF3L4 SLC28A3 ENTPD2 CDC42BPB MLX CDK2AP1 LATS2 SORBS1 PITPNC1 BIN1 NUCB2 TRPV6 PLXNB3 ATP5ME OSTM1 LMO7 SEMA3B DLG5 HERPUD2 AXIN2 HPCAL1 RTN4RL2 JUP KANK1 PAQR8 MKNK2 GNS VSIG10 B4GALT5 MYO1B PPL ERCC5 LMCD1 ZNF219 TM2D2 AKT1 TCF12 NID1 RIMKLB YARS1 SH2B1 EHD2 SCAF11 APBB2 DDX52 SEC11A BCR CYTH3 RP2 CMTM4 ATP5MC1 AREL1 CTNNAL1 ITPR2 SMAD6 AHNAK2 MALT1 LGALS3 LRG1 OPN3 ZBED3 OSBPL10
Column: thnov11p0700s2.xlsx-Sheet1-seq_id
Caption: Supplementary material-The mRNA microarray analysis  Click here for additional data file

Genes (1449): EIF4EBP2 PDXK TMEM229B LLGL1 RTN2 CELSR1 PEBP1 FIZ1 CXCL16 KIAA1191 SF3B2 HSD17B4 ENTPD7 ADAM15 UNC5CL ALDH2 ALKBH3 CIDEC POLA1 ACAA2 VENTX TUBB4B GINM1 TMX3 SUSD6 AP4E1 UBE2G1 RAPGEF2 CYP51A1 CYCS NOC2L AJUBA BCL9 ALG5 ADAM9 CCDC106 GPX1 PEA15 TNFAIP1 ACLY SULT1C4 PSAP PDXDC1 RNASEH2A OVOL2 CEP350 PGM1 ZFP36L1 SLC2A3 SMARCE1 TAB2 ATP13A1 HOXC5 GOLPH3 STOM MLLT3 SLC1A3 FHIP1B VTN AKT1 ZMIZ1 SMPD1 KATNAL1 FAM162A TSPAN3 MUC1 TIMP2 CDK18 CLTB TBCD CDAN1 MYO5A RND3 S100A16 ACSL4 EIF2S1 TLN2 YWHAQ IGF1 CD47 GCNT1 RSAD2 SLC26A2 NOP56 BRD2 PAQR5 LBR FSBP TYMS MYOF ARHGEF18 EPHA1 AFDN NRBP2 ANXA11 CTSC APAF1 LCOR CTDSP2 MECOM HOXB5 EPN1 PFKFB3 KRT17 GNS RASL11A SLC7A5 FRAS1 HELZ2 TMEM132A MYO1B ZNF226 CBX6 GABARAP FOSL2 LRP1 TBL1X NCOA3 DDAH1 NUDT21 ATP1B1 CYBA CALR INF2 POLR2I TMEM41B RABGGTB PTGFRN CDC42BPA PITPNM1 PACS1 HIBADH GANAB NRP2 AGO4 OAS2 DPEP1 ATF3 ACSL1 PKP4 CIRBP GBP3 HNRNPUL2 CHD3 RAD23A SYT7 BCL2L15 TES SLC39A14 PEPD PLEKHB2 LMNB1 FILIP1L JAG1 LGALS3 TRIP10 CCND1 ENTPD2 AFAP1 SLC38A7 TPX2 SOX4 DDX18 TGFBR2 MKNK2 ROCK2 TNC PNPT1 ERGIC3 MPRIP STON2 ATP5MC1 SRP9 IRAK1 MYBL2 RABL2B CACNB3 MSN CEBPA HMGN1 RASAL1 TRIM16 EBP CHMP7 PRSS8 NAV2 CUL3 DOCK5 SACS SNX4 STX2 RPUSD4 ANKFY1 IVNS1ABP FADS3 SYNJ1 IFIT3 TMEM230 RDH11 SLC44A1 IBSP LRRC4B ZDHHC2 IL13RA1 HSPB1 CFDP1 CTDSPL SCD SDCCAG8 CHKA CEBPG GTF2H3 SLC39A9 RALGPS2 GCNT3 TGM2 CABLES1 AHNAK2 REG4 FUT2 OAZ1 ADAMTSL2 PIM1 UBE4B DYNLL1 SORL1 GJB3 SNTB2 RAPGEF1 DSN1 TMEM127 CDKN2B PRMT1 ERP29 FTH1 DCTN5 FPR3 PFDN2 STXBP1 CEACAM6 PRSS35 ANAPC1 MIOS MIA3 OTUD4 MGME1 CTSE NOP53 PGCKA1 CDH17 DDRGK1 TRERF1 TNRC6A CCDC50 PGD RBM15B ICA1 SLC39A10 SNX30 GRHL1 ARL2BP EEF1G NR2F2 CDC37 PBRM1 PPP1R15A SLC48A1 TYW1 SLC29A3 KAZALD1 SEMA6B RGN SLC7A6 KRT13 SLC39A4 LARP4 NHLRC3 ERCC5 SLC19A2 TMC5 CDCA2 PHLDB2 ZDHHC20 SGMS1 PAK2 UBTD1 LMCD1 ZNF584 RESF1 IRF8 UBB GATA6 MT-CO3 SMC1A FOXO3 GRB10 ID2 HARS1 ST6GALNAC3 MCUR1 LBH RNF11 WFS1 SMIM15 RYK COPS8 CTDNEP1 HAPLN3 SEMA3B DAG1 TRIM2 DYNLT3 EPHB6 EZH2 SHROOM3 MTOR HTT LTAP1 BMP2 SLC16A1 ADIPOR2 KANK1 SARM1 CNP C1orf21 NDUFAF3 FRK LAMP1 MMD TIAM1 PLAAT3 KLF6 PPARG MYH14 PGAP6 CCN1 NSMF CD151 OSBPL5 CYC1 JADE3 FURIN SCEL NEDD4L BAMBI ICAM4 PIK3C2A ZBTB7B ANXA8L1 COX7A2 TNS3 TMCC1 CST1 ARL4C IDH1 CAPNS1 ABHD6 CABIN1 ANXA3 CENPE CEACAM5 KLHL28 AREL1 C5orf15 GDI1 PPP4R3A SLC29A1 CDC42EP4 POP5 DENND4A GEM USP53 SNAP23 FGG HSPG2 SYNPO TBL2 DMBT1 AGO2 EPB41L1 CXXC5 ABCF1 ATP9A CDC23 TNKS2 HERPUD2 PARD3 SSU72 GNAS MYL6 ABHD11 STBD1 GUCD1 DUSP18 SRXN1 RNF38 B2M PLEKHM2 MAP1S GRHL3 CCDC80 TRPV6 GNG12 PRSS23 CDK17 EPPK1 HCCS TTYH3 FLG HECTD1 NKD1 DLG3 SYNJ2BP ZNF503 WARS1 CYB5R1 ALDH3A1 MRPL49 KRT80 GASK1B CACHD1 SH2B1 FOSL1 PPL WASF1 TERF1 TMEM164 DENND5A CTNNAL1 AGPAT1 MYBBP1A PLXNA2 KIZ CRYBG2 SLC12A2 FZD7 EHF MT-ND2 MICALL1 EPHX1 ZFHX3 NADK2 SORD PALD1 SREBF1 IL18 TAX1BP3 NLRP1 HNF4A ABCD3 TMEM184A MB21D2 PDGFRA PKD2 PRSS3 YTHDF2 EFNB2 E4F1 MUCL1 APOBEC3B MGAM2 ITGA6 UBR3 ANLN MPP2 CTNNA1 SLC25A1 RUNX1 PTGS2 LSS TMEM68 ARHGAP29 ARAP1 SLC35B4 MAL2 PERP PLAGL2 TIMM17B XRCC4 CLTA CSNK2A2 UACA TNPO2 APOE SMAP2 NFIA SPAG9 SAMD5 MAN1A1 CYB5R3 CA13 ACVR2A GLUL STRAP OGFRL1 PSMB5 GNA12 PARP4 SLAIN1 DHCR7 MYADM TRPM7 NOL11 CTCF UBXN7 ZNF467 AKAP5 UNC13D TVP23B NUBPL TRIB1 NFYA OLFML3 H3-3B AMOTL1 PGM2 NPTN COPE UBE2H SH3KBP1 HR RALA IFIT1 LIMA1 PCSK5 TEAD1 KIFC2 WDR41 MEIS3 SLC16A3 CALCOCO1 TUBB3 DCBLD1 SMAD3 TM2D2 LSM8 SEL1L3 TACSTD2 RAP1B CD24 EFCAB14 RAB9A MSX2 SLC46A1 NEDD4 TAGLN PBX1 DNAJC15 GPC4 SSX2IP SLIRP MSMB GSE1 DNAAF5 FGFR2 SERINC2 PICALM NEK3 ITPRID2 MAML3 HLA-B BLTP2 ALDH3B1 FBH1 CUX1 BTF3 GLG1 SMG9 ABHD12 RPS3A RHOBTB3 POLR3G IRS1 FEZ2 PLEK2 NCKAP1 TLCD3A LGALS1 SOAT1 GABPA PGGHG TOM1L2 SLC27A1 CSTF2 PNRC2 TNFRSF21 CERK MCL1 EIF4B ADD3 JPT1 SEMA4C DAB2 ERVH48-1 MEST GNG5 LSR TMX2 CYTH3 RENBP IGFBP2 LAMB2 SEMA3F LITAF PCNP HLA-E PPP2R5E FBXO34 STAU1 CAV1 PPIP5K2 APOA2 TENM3 PRKAR1A CNNM3 RGS16 CBX4 MCFD2 LAMTOR4 RNPEP WWC1 TLR6 HK1 CDK2AP1 MCM3 MICAL2 CHPT1 FLAD1 NPLOC4 RAB13 TCF12 JUND C6orf47 SEC24B SP1 BNIP5 RAB14 MAZ DPYSL3 CLOCK OASL ID1 ID3 RPS6KA3 ASNS ITIH4 TJP2 RIMKLB LARP4B TRIO HK2 MMP14 HNRNPUL1 IFIT2 BBC3 ATP8A2 ACTG1 MRPL33 CXADR PLAC8 EGFR KPNB1 PDK3 IL32 RNF128 C9orf152 SEZ6L2 MX2 TIMM44 TCF7L2 RABAC1 SLC22A23 PLXNB3 TBX4 SERINC1 ARCN1 VAMP3 TLE2 PLXNB1 CYP2B6 N4BP2 SERPINB1 FAM3C PRR15L PARVA AGPS HPGD TRPV3 IDH3B ZMAT3 HNRNPF HMGA1 RAB5C TNFAIP8 TSPAN8 TDG ADGRG6 CSNK2A1 SASH1 HKDC1 ANP32B AGAP1 TUFT1 PCSK6 DNAJC22 SELENON CYP2S1 CENPF FCHO2 IFIH1 AP3S1 PAIP1 RAB5A RSL24D1 ISOC2 CDK2AP2 MZT1 G3BP1 ITGA5 LPIN2 EML2 KYAT3 VIRMA SMAD6 SCARB2 ANKRD1 COPS6 STMN3 NOTCH1 NDUFB10 MAMDC4 IRF9 OSTM1 CRIP1 HP1BP3 KHNYN STK24 SRSF1 ZDHHC3 KRT20 UNC13B LIMS1 YWHAZ COA4 PRPF3 KIF26B CTSB LENG8 RAB6A SQLE CDKN1C DIP2A KIF3A PODXL RP2 CTDSP1 SRSF8 EEF1A1 YARS1 TAX1BP1 PTK7 MYCBP2 GNA13 GPR137B LAMB3 SPAG1 LMAN1 DGKD STK40 PABPN1 TBC1D12 TNIK PCDH7 CARD11 SFN SERINC5 PPP1CC ATP2C2 LRRC75A CAMLG MALT1 ADPGK SEC11A CRELD2 OSMR PSMC2 IQANK1 JARID2 EHD1 TACC2 VSIG10 RNASEH2C F5 PLEKHH1 BIN1 PRDM16 TJP3 DMKN KIFC3 CAMSAP2 NFE2 QSOX1 COQ4 SRGAP1 ATP11A GSDMB RPN2 ANXA1 PTPN3 GSK3A SDC1 CEMIP2 KIAA1549 RAB5B GSTM4 SEC14L1 CAND1 TMEM39A ATP6V0E1 ZBED3 TPI1 TMEM167A PHLDA1 SERP1 MICAL3 PTPN14 ETS2 APBB2 TNPO1 TXNDC5 SAMD1 TEX19 INIP HES2 ECE1 OAT PTTG1IP STARD9 CREBBP ZNF518A ZNF260 AARS1 RAB8B IGFBP6 ABCA1 ABHD4 BMPR2 LTBP3 ECM1 HMGB2 SLC7A7 NDUFB9 VANGL2 TRIM26 ARFGEF3 DICER1 UNC79 MTUS1 CMTM4 FTL EPHA4 MAPRE2 LAMB1 CERS4 MCM6 CRIM1 SNN ZNF703 KDELR3 MGAT5 CYRIB ERO1A EMC7 NLRC5 GIT1 TINAGL1 APP HMGCS1 STT3B ERBB3 VPS54 FBRS SRSF4 CDC14A NES ARPP19 INAVA MBIP IER3IP1 CDCA4 IL1RAP PUM2 SPINT1 RBMXL1 NUCKS1 PDLIM5 MYEOV ELL2 PRPS1 P3H4 DKK1 ZNF134 SPRING1 CHML F11R BOLA3 USF3 GAS6 SLC35H1 GULP1 FRMD4B S100A14 CNOT8 RPL35 CALD1 LRIG3 HACD3 CREB3L3 RHOU RALGAPB HMOX1 CLIC4 DNMBP RGPD2 OSBPL1A STAT1 CKS1B OAS3 HEPH G3BP2 ZFP36L2 LY6E VPS9D1 NRBP1 PRKCSH TCEA1 MIF WSB2 SRCIN1 PRDM2 NID1 SAP30L ALPP MLX LAMC1 REG1A EMP1 VPS45 DLC1 ATP8A1 NBPF10 VIPR1 PCCA UCKL1 HMGA2 CITED2 LCLAT1 ZNF337 SPEN ARID3A CLDN6 NDST1 TMED10 ACTB RALGPS1 FRMD8 NUCB2 FOXN3 MRFAP1 ADI1 TENT5A GTF3C3 KDM5B RBBP4 KDM1B MGAT1 GSN CDC42SE2 COX6A1 AP1S3 ITPR2 ZFAND5 PCBP1 SLC28A3 MYL9 COL17A1 C19orf12 UBE2V1 PSAPL1 ARID3B SLC7A1 SOX2 ELF4 CUEDC1 AKAP1 LMAN2 MPZL3 DUT ROR1 DGKH IL33 MAPK1 PIAS1 FGB RAB3D CD46 HMG20B TBC1D3D APOL1 CLCN2 CD276 MCM4 DDX46 STK4 PHLDA2 ATP7B PPP1R3B STX3 MT-ND5 NOL4L PSIP1 ATP6V1D SHFL KDM7A SLC26A6 SMARCD1 IGF2BP3 B4GALT5 DDX60 DSTN KIF3B NFE2L2 EIF5 SACK1B PGK1 PPP2R5A UPF1 DSC2 SIPA1L3 POFUT1 FRAT2 GAPDH PIM3 FAM151A PRMT6 PPP1R15B HSP90AA1 CDC42SE1 GMPR2 USP6NL RAB11FIP4 FKBP4 L2HGDH CHMP2B PPP1R14B ENDOD1 FAM111A CAPRIN1 AMIGO2 YOD1 GPSM2 MEX3D RPL7 MAP3K1 DDX52 HSD3B7 ARHGAP23 ZNF276 TMEM9 FGA FAT1 PRR9 FASN WASL RASSF3 CDC16 ILDR2 ERRFI1 SLC30A1 ZMYND11 GORASP1 SP2 WWTR1 SKAP2 DLG4 CDCA7L CACNG6 NME3 NEDD9 ARFGAP3 GAB1 IFI16 ARHGEF37 SLFN5 SESTD1 SLC2A1 TLCD4 FKBP3 ATP11B SERPINB5 SSBP3 MBNL1 IFI6 GARRE1 UGT8 UPF3B C6orf132 INSIG1 PFKFB2 ATP13A3 PNP USP12 KLHL5 LMO7 MALL ELOVL1 NIT1 ANKRD52 ITPK1 ACSL6 MYRF DDX17 PHF21A STK38L CPSF7 GPRC5A EME2 GPRC5C PEDS1 LETM1 PITX1 SLC9A2 SYTL2 CEP170 DYNLL2 MLEC TMTC3 ZNF614 CDC42BPB MOB3B EHD2 ACSL3 EFNA3 ITGA2 KAT14 USP37 CTSA FOXP1 TUBGCP3 MID1IP1 SYNPR TM7SF3 RAD21 FOXC1 CGN SPIN4 CKB B3GNT7 HPCAL1 IFI44 B4GALT1 RHOA KMO TXNDC11 MUC13 TMBIM6 PKIB USP38 HOXB9 RNF44 NEK9 ATP5ME LPGAT1 ADAM10 ANXA2 TNFAIP3 L1CAM RNF181 DNAJC3 TNS2 TRIM14 TANC1 SPATA7 RPN1 SNX12 DEK KLF5 LATS2 CARNMT1 PAQR8 JAK1 NAA15 EDN1 PCSK9 NUMB APRT CCN2 MAP4K3 ADCY7 BCR MTCL1 PFKFB4 FLVCR2 RCC1 GSTP1 CDS2 HGSNAT ATP2C1 M6PR DOCK11 HAUS1 DYNC1I2 TSC22D1 PHACTR2 LRRC58 ARL6IP4 ISCA1 PI4K2B IQGAP2 GALNT18 CLDN1 ANKH OPN3 HDDC3 AK4 BST2 NCBP1 C1orf116 TTC13 TRAM2 ACSS1 JUP CNTNAP1 MT-CYB CDH11 RNF141 IFI27 BTF3L4 PNKD TLCD1 TGFBR1 ELOF1 ECI2 SHTN1 PLEKHH2 STARD7 NAF1 NAA30 MFGE8 SOX12 PLXNA3 LYZ COL16A1 SORBS1 BMF TCOF1 LIMK2 MBNL3 CCDC9B TMEM52B KCTD20 ABITRAM GDA DDX39B RTN4RL2 ZMYM2 RRBP1 ORMDL2 ARFIP1 SEC23B SECTM1 DLG5 PARP10 PIK3R1 CAPN2 CEP55 RBM47 FBL CLUH RBPJ F2RL1 MYH9 STRADB GALC SEMA3C ATM TM4SF1 SYNJ2 RNF24 THRB PITPNC1 ZNF219 ZNF185 LRCH3 ITGAV BTG2 POGK ZFPM1 ARHGAP18 SCAF11 EIF3L UGP2 ERAP2 LDLR CCNG1 CREBL2 CASP4 ACTN1 OPA3 PRR15 GRK5 TRABD2A SEMA5A UBL3 DHRS7 LAPTM4B PLEKHA6 CYP1A1 EGLN1 LRP8 PKDCC UBP1 TPM4 OSBPL10 PLLP LARP1 DHCR24 ZNF462 ANP32E SKIL IFITM3 RASGRP3 HEXB ALG1 ZNFX1 CDX2 PPP2R1B TP53I11 LRCH1 CD83 MET YWHAH HAS3 TMBIM1 HMG20A FNDC3B GALNT6 CALM2 CDK5RAP3 NOTCH2 AMOTL2 JCAD PDE12 DCAF6 PDP2 TWF1 SCOC ABL2 MRFAP1L1 TMED5 GABARAPL1 SMAD7 ALDH7A1 ALDOA TPT1 SQSTM1 ATAD3B ARHGEF28 LRRC1 SKI MAP2K5 PCLAF MMP1 ARHGAP19 PEX10 XYLT1 PIGO TXNIP SYS1 SOD1 GPR137C AUTS2 TAGLN2 LAMA5 SLC7A8 MLPH CNOT11 APPL1 MAGT1 PLA2G2A RGP1 CPNE7 PPP1R8 MGST1 SIPA1L2 ZC3HAV1L JUN APOBEC3C XBP1 EMP2 PLAT SLC6A6 NUP50 DCP1A AXIN2 PDLIM7 ELOVL6 DYRK2 ALDOC CTNND1 TSPAN14 PABPC1 RIGI PEX19 NUSAP1 MAPK13 MLXIPL SLC12A4 BIN3 SRP14 SLC40A1 TESC FNBP1 SND1 ALAS1 AFF4 STK38 DCAF8 SOCS2 GUSB BIRC5 EPHB2 NOG HEXIM1 KIAA0040 FOXQ1 C4BPB BMP2K REX1BD ISG15 RAPH1 EVI5 RERE SPPL2A COX7C DTNB PLEKHG3 LRG1 CRTAP
Column: thnov11p0700s2.xlsx-Sheet1-gene_name
Caption: Supplementary material-The mRNA microarray analysis  Click here for additional data file

Paper: PMC7738862
